Gene lists read by software from the paper's tables and supplementary files (Rummagene). Names were converted to human gene symbols, whatever the organism studied; row order is not kept.

Genes (5): C10orf88, CYP24A1, DHCR7, GC, VDR
Column: JDR2019-8313901.nxml--Gene
Caption: **Table 3**  The association between SNPs in vitamin D metabolism genes and the risk of GDMVDRGCDHCR7CYP24A1C10orf88

Paper: PMC6613005
